Paper: PMC10348807
Source: Rummagene, which extracts columns of genes from supplementary tables. Genes are given as human symbols even where the study used another organism, and not in the table's order.

Column: DataSheet_2.csv--Unnamed_0
Caption: Click here for additional data file
Genes (560): ABCC11, ABCC3, ACACB, ACTBL2, ADAM22, ADAMTS12, ADAMTS5, ADAMTS9, ADCY8, ADGRB3, ADORA1, AGR2, AGRN, AGTR1, AHNAK2, AJAP1, AKR1C4, ALAS2, ALDH1A3, ALDH4A1, ALK, ALOX15B, AMOT, AMTN, ANGPTL4, ANO5, APLNR, APOBEC3H, AQP5, ARHGAP36, ARHGEF26, ARHGEF38, ARL13A, ARMCX3, ARSJ, ASPA, ASPNAT, ATP11A, ATP1B3, ATRNL1, AUTS2, AVPR1B, B3GAT1, B3GNT3, B3GNT7, B4GALT6, BBOX1, BHLHE40, BMAL1, BMP1, BMP5, BNIPL, BRINP1, BRINP2, C10orf67, C12orf56, C19orf33, C1QL2, C1orf116, C4orf36, CA2, CA5A, CACNG4, CAMK2N1, CARD18, CASP12, CATSPERB, CBLN1, CCL13, CCNA1, CCSER1, CD109, CD151, CD248, CD36, CDADC1, CDH13, CDH3, CDH4, CDH6, CDSN, CEACAM6, CEMIP, CHIT1, CHODL, CITED1, CLDN1, CLDN10, CLDN16, CLEC4E, CLEC5A, CNIH3, COL10A1, COL11A1, COL12A1, COL1A1, COL1A2, COL3A1, COL5A2, COL8A1, CORIN, CORO2A, CPA3, CPNE4, CPS1, CRABP2, CREB5, CRLF1, CRLF2, CST1, CST2, CST6, CTSC, CXCL17, CXCL2, CXCL8, CYP2B6, CYSLTR2, DCHS2, DCSTAMP, DDX43, DEFB129, DEPTOR, DIRAS3, DKK2, DLG4, DNAH11, DPP10, DPPA2, DPY19L1, DRICH1, DSC2, DTX4, DUSP4, DUSP5, DUSP6, DYSF, ECM1, EDARADD, EDIL3, EFCAB10, EHF, ELF3, ELOVL4, ELOVL6, EML5, ENC1, ENPP3, ENTPD1, EPHA2, EPHA4, EPHB3, EPHX3, EPHX4, EPPK1, EPS8, ERBB3, ETHE1, ETV4, EVA1A, F2RL2, F5, FABP4, FAM13C, FAM171A2, FAM20A, FAM43A, FAXC, FBN2, FBN3, FGF1, FGF7, FHOD1, FIBIN, FIGNL2, FKBP6, FLRT3, FLVCR2, FMN1, FMO1, FMO5, FN1, FNDC4, FRMD3, FRMD5, FSTL3, FSTL4, GABBR2, GABRA6, GABRB2, GALE, GALNT12, GALNT5, GALNT7, GAP43, GDF15, GGCT, GHR, GIPC3, GJC1, GLDN, GLRB, GLS2, GLT1D1, GOLT1A, GPR84, GRB7, GRHL3, GRIA3, GRIN2A, GRK5, GRPR, HEY2, HIP1, HK2, HLA-DQB1, HMGA2, HOXD10, HPCAL4, HPGDS, HPN, HRH1, HS6ST2, HTR1F, ICAM1, ICAM4, IDO2, IFNE, IGF2BP2, IGFBP6, IGFL2, IGSF21, IGSF3, IKZF2, IL17RD, IL1RAP, IL1RN, IL31RA, INHBA, IPCEF1, IQGAP2, ISYNA1, ITGA11, ITGA2, ITGA3, ITGB4, ITGB6, ITM2A, KCNJ2, KCNK5, KCNQ3, KDELR3, KIZ, KLF8, KLHDC8A, KLHL4, KLK10, KLK13, KLK6, KLK7, KRT19, KRTAP15-1, KRTAP19-8, L3MBTL4, LAMB3, LAMP5, LCE1B, LCN2, LDLR, LEMD1, LGALS3, LIF, LIFR, LIN7A, LIPH, LMOD1, LONRF2, LOX, LOXL2, LPAR5, LRATD1, LRG1, LRP4, LRRC15, LRRC17, LRRC75A, LRRFIP1, LY6E, LYPD1, M1AP, MACC1, MAMLD1, MANEAL, MCTP2, MDK, MED12L, MEDAG, MET, MFAP2, MICAL2, MLLT11, MMP1, MMP11, MMP13, MMP14, MMP16, MMP7, MOB3B, MPZL2, MRC2, MTMR11, MTMR7, MUC1, MUC21, MXRA5, MXRA8, MYEF2, MYH10, MYLK4, MYO3A, MYO3B, MYOC, MYRF, NAB2, NBEA, NCAM2, NDST3, NDUFB3, NECTIN4, NELL2, NFE2L3, NGEF, NHSL2, NID1, NKAIN4, NLGN1, NMUR2, NOVA1, NOX4, NPTXR, NRCAM, NRK, NRP2, NRXN3, NT5C1A, NTM, NUCB2, NUDT17, NXN, NXPE2, NYAP2, ODAD2, OPCML, OR2AK2, OR2L8, OR4C3, OR4D10, OR4D6, OR4K2, OR52E6, OR52H1, OR5A1, OR5AN1, OR5P3, OR6C75, OR6C76, OTOGL, P4HA2, PAIP2B, PAPSS2, PAX9, PC, PCDH18, PCDH20, PCDH7, PCDHB8, PCSK2, PDE5A, PDLIM3, PDLIM4, PDZK1IP1, PDZRN4, PHYHIP, PI16, PLA2G12B, PLAAT2, PLAG1, PLAU, PLAUR, PLCD3, PLCL1, PLG, PLPP2, PLPP4, PLXNA3, PLXNA4, PLXNC1, PNPLA5, POPDC1, POSTN, POU2F3, PPARGC1A, PRICKLE1, PRKCQ, PRLR, PRMT8, PROS1, PRR15, PRSS2, PRSS23, PSD3, PSG1, PSORS1C1, PTCHD1, PTCHD4, PTPRE, PXDN, QPCT, RAB27B, RAB34, RADX, RASD2, RERGL, RGS4, RHBDF1, RIMS2, RTL4, RUNX1, RUNX2, RXRG, S100A6, SAMD4A, SCARA3, SCEL, SCG5, SCN8A, SCN9A, SDC4, SDF2L1, SEC14L2, SEMA4C, SERPINA1, SERPINB2, SETDB2, SEZ6L2, SFN, SHC3, SHF, SHROOM4, SLC13A3, SLC1A1, SLC22A31, SLC25A33, SLC27A6, SLC28A3, SLC34A2, SLC38A5, SLC47A1, SLC5A5, SLC6A1, SLC6A14, SLCO1C1, SLCO4C1, SLITRK6, SNX22, SNX25, SORCS2, SOX4, SOX5, SPAG5, SPARCL1, SPINT1, SPOCK1, SPRR2E, ST6GALNAC5, STAC, STEAP2, STK32A, STRA6, SULF1, SUSD2, SV2A, SYNE1, SYT1, SYT12, SYTL5, TACSTD2, TAGLN3, TANC2, TAS2R43, TBC1D2, TBC1D4, TCEAL2, TCIM, TENM1, TESC, TGFA, TGFB2, THRSP, TIAM1, TIFA, TIMP1, TLE4, TM4SF1, TM4SF4, TMC7, TMEM100, TMEM108, TMEM117, TMEM163, TMEM215, TMEM217, TMEM229A, TMEM255A, TMEM63B, TMEM92, TMOD1, TMPRSS11E, TMPRSS3, TMPRSS4, TMPRSS6, TMT1B, TNFAIP6, TNFRSF12A, TNFSF15, TREM1, TREM2, TRIM36, TRPC5, TSPAN5, TSPAN7, TTC39A, TTLL7, TUBA8, TUSC3, TYRO3, UCHL5, UGT2B10, ULBP1, ULBP2, UNC5B, UNC5CL, UPP1, UQCRB, USP44, VASN, VGLL1, VN1R1, VTCN1, WASF1, WNT11, WNT5A, XKRX, XPR1, ZBTB16, ZBTB42, ZCCHC12, ZNF560, ZNF573, ZNF594
